Paper: PMC7266879
Gene lists read by software from the paper's tables and supplementary files (Rummagene). Names were converted to human gene symbols, whatever the organism studied; row order is not kept.

Column: Table_3.DOCX-0-Gene_symbol
Caption: Click here for additional data file
Genes (11): A2M, ALDOA, APOB, C4A, CPN2, EIF4A2, F2, HSPD1, PFN1, TCP1, VAT1

Column: Table_2.DOCX-0-Gene_symbol
Caption: Click here for additional data file
Genes (7): ACTN1, CCT6A, ENO1, HACL2, KRT14, LGALS7, MAP4

Column: Table_4.DOCX-0-Gene_symbol
Caption: Click here for additional data file
Genes (33): ACOT7, ACTG1, AFM, AMBP, APOA2, APOD, AZGP1, C1QB, C4BPA, C5, CLU, ENO1, FGA, FGG, FN1, GAPDH, H1-3, HGFAC, HIVEP1, HSP90AA1, HSP90B1, ITIH1, KRT1, KRT14, KRT17, KRT2, KRT9, LGALS7, ORM1, PON1, RPL37A, SERPING1, VTN

Column: Table_1.DOCX-0-Gene_symbol
Caption: i.e., MAC vs HI, MAC vs POLY and MAC vs CR are provided in **Tables S1**  Click here for additional data file
Genes (27): A1BG, ACTB, AGPS, APOA1, APOM, C3, FLNA, FSCN1, GAPDH, HNRNPF, HPX, ITGB1, KRT16, KRT2, LGALS1, PFN1, PLG, RPL11, RPL37A, RPN1, RPS2, S100A14, TGFBI, TKT, TMED9, TPI1, VIM

Column: Table_6.DOCX-0-Gene_symbol
Caption: MAC vs HI, MAC vs POLY and MAC vs CR are provided in Tables S1–**S6**  Click here for additional data file
Genes (17): AFM, APOA1, APOA2, APOB, APOC3, APOH, C4BPA, C5, CLU, FGG, FN1, GC, KNG1, KRT2, RPS3A, TCP1, TF

Column: Table_5.DOCX-0-Gene_symbol
Caption: Click here for additional data file
Genes (61): ACTG1, ACTN1, ALDOA, CCT7, CD5L, COPS3, CYB5R2, EEF1A2, EEF1G, EIF4A2, ENO1, F2, FASN, FKBP4, FLNA, FLNB, GAPDH, H4C1, HACL2, HGFAC, HNRNPF, HNRNPH1, HSP90AB1, HSP90B1, ILF2, IQGAP1, ITGB1, JCHAIN, KRT1, KRT14, KRT15, KRT16, KRT17, KTN1, LGALS1, LGALS7, MAT1A, NUCLEOLIN, ORM1, PEDS1-UBE2V1, PFN1, PGK1, PKM, PLG, PSMA5, PSMA6, RCC2, RPL11, RPL37A, S100A14, S100A2, SEC31A, SERPIND1, SERPING1, SPTAN1, TMED9, TPI1, TUBA1B, TUBB, TUBB4B, XRCC5
